Paper: PMC5506468
Source: Rummagene, which extracts columns of genes from supplementary tables. Genes are given as human symbols even where the study used another organism, and not in the table's order.

Column: BMRI2017-1758636.nxml--Gene
Caption: For fasting insulin, SMR detected suggestive association signals for 7 genes (**Table 2**)  List of candidate genes identified by SMR for fasting insulinβATRIPMRPL33POLR1EAMTTNFSF13
Genes (5): AMT, ATRIP, MRPL33, POLR1E, TNFSF13
